Paper: PMC8420859
Source: Rummagene, which extracts columns of genes from supplementary tables. Genes are given as human symbols even where the study used another organism, and not in the table's order.

Column: Table_1.xlsx-Table_S3-Table_S3_The_gene_sets_for_the_cancer-immunity_cycle_analysis
Caption: file of GSE159115 (16). Main clinical information of the included cohorts was summarized in **Supplementary Table 1**  Click here for additional data file
Genes (177): IFNG, CRTAM, TAP1, HSPA1A, VTCN1, NT5C, IL10, CXCL13, STAT1, CCL28, HLA-A, B2M, TIMD4, TP53, TLR3, IDO1, CXCL11, KLF2, CD28, IFNA8, TLR1, CCL20, SLAMF8, CD27, CALR, CXCL3, ARG1, CCL4, IFNA5, MAGEA4, CD3D, EZH2, MICA, CD40, CX3CL1, EDNRB, CXCL1, TLR8, PDCD1, SLAMF9, CCL1, VSIR, CCL22, IL12B, HAVCR2, TLR10, TNFSF15, ITGB2, TLR6, CD3E, TLR9, CD247, CXCL6, TNFRSF25, CCL21, CD244, CXCL8, CD160, ICOSLG, CD2, DNMT1, CCL24, IFNA6, CCL5, IL12A, NECTIN3, ARG2, SLAMF1, IL13, HSPA6, CXCR3, CCL11, TNFRSF18, IFNA10, CD48, TNFRSF14, IFNA13, IFNA21, CTLA4, TNFSF9, CD58, CCL2, CD226, TNFSF8, CCR5, TNFRSF8, TNFSF4, HSPA9, CD70, HSP90AB1, IL1B, CCR6, GZMB, HSP90AA1, CXCL16, CCL7, TGFB1, IFNA17, CCL17, LAG3, ICAM1, IFNW1, PDIA3, LGALS9, TLR2, CXCL10, LAIR1, NOS1, CXCL9, CD3G, IDO2, TNFRSF4, SLAMF6, RAET1E, HSPA4, CXCR2, SLAMF7, IFNA14, CD40LG, CCR7, KLRK1, IFNB1, RAET1G, TNFSF18, HSPA12B, NOS3, HSPA5, HSP90B1, NOS2, HSPA1B, IFNA2, TLR4, ANXA1, IRF5, CXCL2, CXCR4, IFNA4, MICB, VEGFA, CXCL5, TIGIT, IFNA16, PRF1, HSPA2, HAVCR1, CCL26, TLR7, CXCR5, IFNA7, IFNA1, BIRC5, PDCD1LG2, CSF1, IL4, HSPA8, IL2, CCL19, MDM2, TNFRSF9, CD274, HMGB1, CCR10, HSPA13, SMC3, IFNE, CXCL12, ICOS, BTLA, CCR4, TLR5, CCL3, CADM1, IL1A, HSPA12A, HSPA14, TNF, TNFSF14

Column: Table_1.xlsx-Table_S4-Table_S4_The_gene_sets_for_TME_cell_infiltration_enrichment_analysis
Caption: file of GSE159115 (16). Main clinical information of the included cohorts was summarized in **Supplementary Table 1**  Click here for additional data file
Genes (767): PSAP, PILRA, IL32, FZR1, KIR2DL1, FCGR3B, MAPK7, LDB3, LRRC32, ASGR1, ETS1, SELL, P2RY14, CLEC1A, C1QB, IL23A, CD33, BMI1, PTGIR, FADD, PKM, MS4A6A, GSS, CETN3, KIR2DS5, DYRK2, L1CAM, XRCC6, AICDA, CCL18, DEPDC5, DUSP6, PDE4B, HLA-DMB, GLS2, RNF128, IL34, CSTA, CYP27B1, SIK1, FCRLA, FFAR2, BCL2, CEBPA, FZD2, COX7A2L, KDM4C, ANXA5, CLIC2, EZH2, CFHR3, CDC5L, CD300LF, EIF1, HOXA1, CFL1, ABAT, CD36, PHRF1, CPM, CLEC4A, ATP6V1A, ULBP1, NAA16, HLA-E, NOTCH3, IL1RN, GPR183, LIME1, CD14, UBA52, CTSD, FN1, ITIH2, KLF5, CEACAM8, ADAM8, STAT5A, CLTB, DAB1, FUT4, CD101, AHCYL1, DBNL, ITGA2B, MLST8, HUNK, CD59, ALCAM, ATP10D, ST8SIA4, ERBB3, RCSD1, GBP3, DUSP14, GABARAP, DHFR, CDHR1, BTN3A2, SIGLEC14, DAPK1, NPL, FABP5, ST3GAL6, KNTC1, F11R, PRC1, FOSB, CD209, RNF125, CTPS1, FCER1A, LAMP3, CAMTA1, STX4, SIGLEC1, BCL6, DDX55, PELO, FCGR3A, NOS2, CD200, CD3G, APOBEC3A, FOXP3, KRT86, IL17RC, MSRB1, CCL3L1, MGAM, FST, GPR27, HAL, CSF3R, C1QC, HIVEP2, DRC2, CENPF, PDCD1, MARCKSL1, TIPIN, CD48, GNLY, P2RY10, CD3E, PGGHG, C2CD4B, CD27, SLA, BASP1, SIRPG, FYN, CNPY3, ALOX15, CD37, C2CD4A, BTN2A2, SMAD4, COL4A4, CCL5, ACTR3, HSPA6, IFT80, KIR2DS4, CDKN3, NTRK1, ENTPD5, TEX264, EMP1, RPL37A, TAL1, AIF1, FCN1, ALDH1A2, CDK5, GIPR, DAXX, CD1D, HS2ST1, ARHGAP10, BST2, CD2, IL10RB, CCL13, HDAC9, NCAM1, ADAM28, VNN1, SLC25A37, CCR9, CCL1, GATM, ZCCHC2, FPR1, PTGES2, NUF2, CSF2, PARVG, COL5A3, FCAR, IGF2, PQBP1, ATP5F1B, ENG, EGR3, CCL26, PTGDR2, ABCD1, CMKLR1, MRC1, RNASE3, MMP12, SCG2, HRH1, PLEK, HTR2B, ZEB2, TRAF3IP2, MFAP3L, GPR137B, FBXO30, TREML1, TNFRSF11A, THBD, NKG7, CHST15, LRRC42, IL26, FCGR2B, CD72, RUBCN, RPS9, GMPR, HVCN1, GZMK, ADGRE3, CAPG, LAMC1, ITGB1, SIGLEC9, STEAP4, EVI5, PORCN, CALD1, PTGER2, SLC15A3, RETREG1, DAPP1, KIR2DS2, KIR2DL3, KIR2DL2, UQCRB, CD151, TRADD, SETD7, TLR9, FCGR1A, CSRP2, KIF11, ABHD3, HSPA4, CNPY4, CFP, IARS1, MS4A1, CCL14, MAN1B1, ITGAL, FUT5, CEACAM3, B3GALNT1, TSLP, CD52, CD47, KANK2, HSPB6, CDA, TMPRSS3, MICB, SELE, C5orf15, TRAT1, CYBB, ADAMTS3, ICAM2, FUCA1, CRYBB1, GATA3, ANKRD22, FCGR2C, B3GALT2, CPA3, RETNLB, NUCB2, HLA-DOB, PKD2L2, ANK1, RHOA, CD84, IL17RE, CYRIA, RDX, ICAM3, PLA2G4A, MMP15, TCL1A, SDCBP, ASB2, NDUFB9, TRIB2, DOCK9, LTC4S, GDE1, CD55, ISM2, OGT, CCL4, CD160, HLA-DPB1, METRNL, HELLS, IL5RA, SOX5, TIGIT, SIT1, NCR1, RUNX2, FCRL4, CD8A, MPZL1, CRTC2, HAVCR1, CTSG, PTRH2, INKA2, SLC7A7, SRA1, WNT5B, TOX4, NIBAN3, SAMSN1, ADRM1, CSE1L, OSBPL1A, S100A12, FRMD4A, FRAT2, CD6, CDH3, CCL23, FASLG, HNMT, S100A8, DACH1, SIGLEC8, DCAF12, PHLDA1, WIPF1, SIGLEC5, ILDR1, PDCD1LG2, MMP25, GNAI1, PDGFRL, CYTH1, IL17A, DNAJC12, MAGED1, CD38, RRP12, LAMP2, AMPD2, LST1, BST1, IFI16, CD53, CLEC4C, TNFRSF1A, GEMIN6, FPR2, TBX21, IRAG2, CDK5R1, HSD11B1, SMCO4, CR2, CFLAR, CCNA2, DARS1, KRT80, DPP4, ALDH9A1, USP9Y, LGALS1, CARD8, RPS24, CLEC9A, TNFRSF6B, IL18BP, IL17F, FURIN, GRB2, PDE6C, FCRL5, TMBIM6, CHRM3, CCDC88A, PDCD6, LILRA5, TNFSF14, BLK, ADGRE1, BZW2, IGF1, AMT, IVNS1ABP, GZMH, IL17C, YBX2, TREML4, DLC1, KLRG1, FKBP4, HDGFL2, GPSM3, TPK1, VNN2, RAET1E, NR4A3, RNF141, RYR1, SIGLEC10, SFXN3, CCNA1, MDH1, VIM, CSNK2A2, SERTAD2, CDC7, CDC25C, ARL1, EXO1, CRTAM, EXOSC9, CD40, IL4R, C3AR1, GRIN1, GPR18, REPS1, TOGARAM2, ENPP1, FOSL1, AKNA, ABCA1, LONRF3, GATA2, AHCYL2, ARHGAP25, ABCB1, CCR2, GAB3, CXCR2, SORL1, NFKBIA, STAP1, GASK1B, CD68, TACSTD2, LIPA, GREM2, PROK2, S100A4, CASP3, UPP1, EIF3M, CSF2RA, FABP1, STAT5B, MS4A2, LMNB1, HEY1, NFATC2IP, AHSA1, ATP6V1B2, LILRB5, NCF1, PTGS2, FGF7, CXCR6, NRP1, BBS12, NCR2, LAIR2, MNDA, P2RX5, RRAGD, CYLD, GSTA4, CD7, OFD1, LCK, SH2D6, CYP27A1, CLEC17A, IL12A, ACAP1, TLR8, SEC14L1, FSTL1, AQP3, SNURF, ADA2, CLEC7A, BACH2, ADAM12, CXCL1, RGS1, TAGAP, CD109, CD70, KLHL7, FES, XPO6, TXNIP, FCGR2A, MBP, CASQ1, HLA-DPA1, ZCRB1, SYNM, CRTC3, CD86, IFITM2, NOL11, STAC, FTL, COL4A1, CCNB1, GZMM, KRT23, CCL20, GPX1, BRIP1, NME8, HLA-DQA1, AQP9, ACP5, AKT3, PLAU, TNFRSF17, MMD, STAB1, KLHL21, AXL, EXOC6, CD83, GUSB, DOC2B, CCL21, RPS7, ASGR2, ACADM, KIRREL3, SPP1, CCR5, GPRC5C, CTBS, TNIP2, PNPLA6, LCORL, MINPP1, TRAF1, CD207, IGSF6, CD300E, SKAP1, KIR2DS1, MYC, ADCY9, ATIC, ITGA9, C1orf162, TFEC, ITGA4, FCER1G, SIRPA, TREM1, CD63, LGMN, IL2RB, CSF1, CCT6B, B3GAT1, RGS16, CXCR4, BCL11B, CAPZA1, IRF1, FCRL2, S100A9, CLCN5, C1GALT1C1, PTGS1, DAB2, CNR2, CAVIN2, CA2, ITK, MARCO, COL23A1, GPT2, SLC18A2, ATM, CLEC10A, CTSZ, SPCS3, F13A1, ATP5F1A, PSAT1, INPP5F, GPR25, CD4, CLIC3, FCRL3, GZMA, CD96, CDH2, PDPN, EIF4A1, KIR3DL2, FLT3LG, RTKN2, IL3RA, DGKH, C5AR2, TREM2, IGFBP5, LTK, MICA, TYRO3, ALDH3A2, CASP5, ENC1, CNR1, MOCOS, THUMPD2, DUSP2, CTSS, BTNL8, DLEU7, FGF2, ELMO2, PSMC4, METTL21A, CXCR1, IDH3A, AHNAK, RAB27B, GLIPR1, MYL6B, PNOC, BCL2L1, CD3D, RAB38, DYNLL1, GNG7, HS3ST1, ITGB2, FERMT3, DDX17, DAPK2, PIK3IP1, CD22, CCR7, TMED2, PRDX1, SELP, ATP5MG, MAK, TNFRSF10C, AKR7A3, AIM2, UBD, SP100, FCRL1, RAE1, LSP1, CD180, KLRF1, MC5R, RBMS3, SPIB, DAZAP2, CHST12, RAB1A, ABTB1, BIRC5, VCAM1, GFPT2, ACTG1, CSTB, CSF1R, HIGD1A, IL17RA, CCL3L3, HDC, CD302, EMP3, GPR65, ESCO2, HLA-DQA2, IL21R, SAV1, CLEC5A, LRP1, NRP2, ACTN4, NCOA4, CD19, DPYD, SLC35B3, SIGLEC7, C1orf54, PRSS23, FCRL6, ARHGAP15, CBX6, UBASH3A, NEFL, RALB, UPK3A, PDIA4, RARA, KIR3DL1, CREB3L4, SLAMF9, ADAMTS12, ELMOD3, F12, TNFAIP2, ITGB4, KLRC1, SLC6A4, SIGLEC6, RNASE2, SH3KBP1, CD300LB, HAPLN3, GLUD1, MPL, CD69, GM2A, DLL4, CMA1, ZAP70, MICAL3, ITGAM, APOL3, CD79B, CREB5, TIMM13, HK3, CREB1, IKZF1, FGF18, BIRC3

Column: Table_1.xlsx-Table_S7-Table_S7_Different_express_genes_between_ZC3H13_high_and_low_group
Caption: file of GSE159115 (16). Main clinical information of the included cohorts was summarized in **Supplementary Table 1**  Click here for additional data file
Genes (260): NKAIN4, SPDEF, SLC5A8, FREM1, ASXL3, PKHD1, PTPRH, FGA, ACER2, SEMA3D, SLC13A1, FREM2, KDR, UCHL1, ZBED6, TIMP3, KRT5, HOXB13, TMEM252, RGS7BP, PADI3, PALM2AKAP2, KRABD2, SLC52A1, GOLGA6L2, SLN, SLC6A18, COL25A1, ST8SIA6, PCK1, WDR72, HAO2, MISP, NPR3, MYH8, SLC12A1, APOA1, PPP1R1A, C19orf33, ATP13A4, DACT2, SLC16A12, ZIC5, PITX1, TACR1, ZIC2, CHRM3, GCKR, CIDEC, MMP9, PPP1R14D, CYP4A11, GPR20, CD300LG, IL20RA, TMEM92, CTXN1, APOC1, MGAM, RTL4, PCDHAC2, NBEAL1, HP, ROMO1, HAMP, CYP51A1, GCSAML, GABRG1, GALNT4, KCTD16, G6PC1, EPHA10, EPHA4, SIGLEC6, FGG, C5orf46, BMP5, CHURC1-FNTB, GFPT2, FOXA1, LBP, ZSCAN23, PSAT1, ASIP, LRP2, GALR1, EIF4EBP1, UNC5D, CCN5, PAEP, WFDC5, CXCL13, SHISA9, CYP4A22, ATP11A, SLC10A6, LHFPL3, SULT2B1, FRMPD2, FABP6, KL, TNFRSF18, SAA1, ANO3, CCDC85A, SBSN, SLC3A1, MYRIP, PRAME, TRIM54, SOSTDC1, SLC27A2, COL19A1, KRT6B, C1QL1, EML5, ESRRG, FLRT3, PGLYRP2, SPINK1, APOC3, INSYN2B, SLPI, TRIB3, TOX3, TUBA3E, MT1G, ARPIN-AP3S2, EFNA5, C11orf86, FOXI2, FHIP1A, SHPRH, SAA2-SAA4, SLC22A12, HAGHL, OPCML, ZNRF3, AJAP1, NLRP14, TAL2, SLC6A19, SCN4A, KLHL11, ANGPTL8, PPP2R2C, SLC18A2, PANX2, TEK, FRAS1, APOH, CHST9, MT2A, HTR3A, MOCOS, POMK, HRH2, TMEM174, CUBN, RARRES1, RAB26, ZNF699, MELTF, KLK10, PLA2G2A, KRT15, ITPKA, PLEKHM3, GABRB3, PLPP2, PTPRB, MUC12, KLHL33, ADGRB3, METTL24, VGF, TFF1, RAPH1, ZNF804B, TNNT1, TF, AKR1B10, NHSL2, LRRC55, FGB, CDH9, MZB1, SAA2, AQP4, F2, KRT6A, TNNI3, TRHDE, INHBE, NBL1, TAS2R3, IL20RB, SAA4, CPNE7, HMGCLL1, SSTR1, CCNO, TMPPE, TRPM3, SFN, MLNR, APOLD1, OR2T10, TAAR1, SST, USP37, NICOL1, TTR, MRPL41, CLIC5, SOWAHB, MFSD2A, CD70, ZNF727, SYT8, OLIG1, ZNF221, IRX6, WNT9B, SCGN, HSPG2, ERVW-1, SYCE1L, SLC10A2, ZNF366, KRT19, SLC22A24, ZNF728, EDAR, CPA4, CSNK2A3, NCR3LG1, TRIM58, CLMB, FDCSP, CNFN, KRT13, KRT4, PKP3, IGFBP1, ASAP2, MAT1A, AVPR1B, ENAM, CASR, TVP23C-CDRT4, C19orf81, FAM47E-STBD1, KISS1, PI3, SIM1, JSRP1, PPDPFL, CFAP47, GPR15LG

Column: Table_1.xlsx-Table_S15-Table_S15_Differences_in_the_expression_of_target_genes_of_anti-tumor_drugs_between_ZC3H13_high_and_low_group
Caption: file of GSE159115 (16). Main clinical information of the included cohorts was summarized in **Supplementary Table 1**  Click here for additional data file
Genes (183): TOP1MT, FCGR2A, ESRRB, CYP3A7, TUBA4A, IL2RB, LCN1, ATP6V1B2, CD163, FCGR3A, ARL2, PRKCI, C1QC, AMN, MAP2, BECN1, RORB, LIG1, FABP2, PRKCG, GART, TUBB, POLE2, PNP, CHD1, SDC2, EGFR, HCAR2, HDAC11, C1R, TUBE1, SIK1, GPER1, GPRC5A, PDK4, CYP26B1, PCNA, ATOX1, TF, CYP11A1, TFF1, C1QB, IL2RA, HDAC2, GP1BA, TYMS, CYP3A5, MAPK8, MAP4, VEGFB, POLE4, CSF2RA, CTLA4, CMPK1, ERBB3, RRM1, SLC25A6, TOP2A, SERPINB9, SSTR1, KDR, C1S, MAP1A, PRKCE, LIG3, CUBN, MAEA, LHCGR, VEGFA, CSF3R, HDAC9, PRKCB, ESR1, ROS1, HDAC6, KCNJ5, PGF, CD79B, TOP2B, CNR2, EBP, TUBG1, BCR, NAAA, FLT1, HDAC8, HTR3B, MPG, OGA, MRC1, CD274, LDLR, BCL2, POLA2, RARRES1, HDAC4, HTR3C, TYMP, TCN1, ERBB4, S100A7, FCGR3B, SLC29A2, HDAC7, RAF1, PRKCA, SLC2A2, CYP26A1, CSF1R, HTR3D, VCAM1, GPR12, BRAF, IL3RA, HTR3E, EPX, NCOA2, XDH, RRM2B, HDAC3, ASMT, MS4A1, MMAB, FLT3, HDAC5, KCNJ6, SH2B3, CSF2RB, FDX1, ESR2, DDR1, HDAC10, IL2RG, CYP2D6, TSHR, SHBG, OBP2A, KCNJ9, TRPV2, NEK11, LIMK1, POLA1, SSTR5, FOLH1, POLE3, C1QA, PRG2, GGPS1, PRKCD, TUBB1, RRM2, HDAC1, KIT, AANAT, THRA, TOP1, FLT4, THRB, ALPG, GNRHR, SSTR2, CYP11B1, PRKCQ, FCGR1A, AR, CACNG2, NOLC1, DDR2, NTRK3, PRKCZ, RBP4, CNR1, TRPV4, L1CAM, RET, POLE, SLC7A7, FCGR2B, NR0B1, SLC25A5, ERBB2, STMN4, TUBD1
